Paper: PMC11448503
Gene lists read by software from the paper's tables and supplementary files (Rummagene). Names were converted to human gene symbols, whatever the organism studied; row order is not kept.

Column: 41467_2024_52810_MOESM6_ESM.xlsx-Sheet1-Table_S3_Genes_co-expressed_with_IL11_in_human_scRNA-seq_datasets
Genes (101): TP73, PSMG1, SEMA7A, RRAD, COL6A2, LTB, IL11, CSF2, TMEM134, ZNF316, TNIP1, GRHL3, NGF, UNC5B, COMMD5, F2RL1, PTHLH, SH3GL3, KRTAP2-3, TGM1, LOXL1, SMAGP, PGAP4, GLI2, MUC12, TNFRSF11B, C5orf46, POU2AF1, EPSTI1, TMBIM1, COL1A1, DPYSL4, TGFBI, GJB3, FSD1L, FLII, RHOF, MYADM, LIF, CPPED1, GLIPR1, MRPL37, B4GALT7, SLBP, ADA, SF3B4, COL6A1, ACHE, MEX3B, CGB5, SGCA, KRT17, SERPINB9, NAA30, WNT10A, HES2, PPP2R3C, CDH4, DPAGT1, DNAJC4, NFATC1, H2AC18, VGLL3, GOLM1, LAMB3, LGALSL, PLTP, PPP1R14B, NES, MX2, TUBB2A, RAB1B, VOPP1, MRPL47, PMEPA1, SOCS6, SERPINE1, BCL7C, KLF11, C12orf75, VASN, ADAMTS1, ADAMTS5, STON1, PKIB, CGB8, IGFBP3, SOX11, NOG, LMTK3, MRPL10, WNT7A, LRATD2, FUT1, TRIB3, LAYN, IL23A, PDGFB, DSCAML1, PAPOLG, PWWP3B

Column: 41467_2024_52810_MOESM6_ESM.xlsx-Sheet1-Unnamed_1
Genes (368): KRTAP2-3, RND3, SNX10, ZYX, SMOX, RGS10, ZNF706, ZNF146, RAB42, HMGB3, INHBA, PIGW, DNAJC28, MUC4, MEX3D, NAPSA, MEDAG, ZFP36L2, ADGRB2, F2R, KRT17, ZBED4, NDRG4, RBP1, CGB7, CD70, CDKN2A, ABL1, GPRIN3, S100A11, ZNF880, CDKN2B, ADAM8, NCF1, TACSTD2, LAMB1, COL6A2, CALD1, PROC, MICAL3, SOX11, TSPAN2, SETBP1, KDR, PHLDB2, PLD5, GFOD2, MUC1, EGLN3, MTMR9, FSCN1, PLEK2, CXCL6, CSRP2, PTHLH, NAA15, PF4V1, TGFBR1, PLIN3, COL6A1, BNC1, EIF4EBP1, CDH8, TBC1D22B, TPM1, AFAP1L2, COL4A1, HSPB1, MCL1, RGMA, EMID1, SKIL, SPSB1, PAK3, ZNF165, TGFBI, VCAN, CLDN4, NPC1L1, TMCC3, SPCS3, TP63, TNFRSF12A, RAP1GAP2, EHD4, MTERF1, TMEM40, PIM1, GMEB1, SRPK1, PLCD1, PHLDA2, CRCT1, MCAM, CDH3, PKP1, GPR132, TMEM47, MFAP2, C1QTNF2, SPRED3, RAMP1, RHOC, PRSS2, FBLIM1, TRIP4, ZNF669, DSP, EGR2, DUSP7, CXCL5, PLAGL2, MARCKSL1, TNFAIP8, PFKP, CCDC93, EPPK1, PTGFRN, COL1A1, SACS, NCF2, GJB3, KLHDC8A, IGF2BP2, COL18A1, BACH2, MDK, RNFT2, GPX8, FBXL7, ETS1, DEF6, RFK, NANOS1, CD58, NKAIN4, PDLIM7, TUBB2B, FST, CNTNAP2, PGPEP1, ISYNA1, SFTA2, LAPTM5, CLTB, FN1, FIRRM, SYNJ2BP-COX16, DUSP18, BEST4, SLC1A4, SERPINB5, LIMS1, SIRT1, PCED1B, SNAI2, MARCKS, SPOCK1, MYL12B, TINAGL1, MSRB3, TAGLN, EGR3, BMERB1, CTHRC1, MTF1, ITGB8, SPOCD1, TICAM1, HSF2BP, APBA2, PTGER4, AMIGO2, EFNB1, SOX4, DOK3, MMP11, KALRN, GLIPR1, VGLL3, EPHB2, VAV2, YWHAZ, PCDHB11, CREB5, ITGA2, LRRN1, CLDN9, TUBA1A, ST20-MTHFS, SFTPB, ABCA4, COL22A1, USB1, SLC34A2, RRAD, CRABP2, COTL1, CLDN1, TLCD3A, TSPAN14, FHL2, CXCL1, PGBD5, FLNC, CGB5, SFTPC, GIPC2, PLAU, ARC, RHOD, DPYSL3, STX1A, PALLD, HMGA2, COL5A1, FNDC4, MTCL1, MYADM, HOMER3, TSLIG3A, HVCN1, F2RL1, BEND6, TUBB6, AKAP12, NAV1, EMP1, ITGB1, SMYD2, PXDN, SLC7A1, ADAM12, LAMB3, COXFA4L3, MMP2, VIM, FILIP1L, FSTL1, LRATD2, DSC3, SLC39A10, FGF2, UBQLN2, CHSY1, COL7A1, KLF4, PCSK1N, ZFTA, ZNF567, EDN1, LIF, ERICH5, OSR2, CDH6, TMPRSS11E, SPRR1A, ADGRF4, CLASP1, LAMC2, VANGL2, BTBD19, TMEM132A, MLLT11, FRMD6, SERPINB2, LOXL1, GNAL, KDM5B, S100A16, S100A2, CLDN14, FAM89A, NLRP1, PRR7, DAPP1, PTGS2, NOTCH2, ADAMTS1, PCDH7, NEURL1B, IER3, SEPTIN11, BICC1, PERP, PFKFB4, ZHX2, IL11, PKD2L2, CLCF1, LRP10, NSG1, PLB1, CNN1, LTBP1, HBEGF, INPP4B, LPCAT1, LTBP2, CGB8, KRT14, ELF4, BASP1, ZNF354B, SEMA7A, C5orf46, FAM171B, RAB23, TNC, NEDD1, TPBG, CDH2, LBH, ACTN1, BAMBI, ABRACL, SGPP2, KCNMA1, SH3BGRL3, EPSTI1, BMP1, CLDN6, STK38L, ANXA8, SERPINE1, HAS2, NET1, STMN1, HDAC9, B3GNT5, MAP2, PARVB, MXD1, SLC7A5, NFATC1, CFL1, MDFI, SGCA, PLAUR, MPV17L2, CHMP4C, ATP10B, ADGRG1, OCIAD2, LTB, ARG2, THBS1, CD109, IFFO2, INIP, LGR5, GJB4, AIF1L, SPRR1B, PTH1R, TFAP2A, GPD2, SPARC, SMOC1, PLK1, RBP7, WNT10A, BCAR1, PKIB, SEMA3C, SFN, CCT6B, OVCH2

Column: 41467_2024_52810_MOESM6_ESM.xlsx-Sheet1-Unnamed_2
Genes (31): EPSTI1, VGLL3, CGB5, SEMA7A, PTHLH, WNT10A, GJB3, LRATD2, ADAMTS1, LOXL1, C5orf46, SOX11, SGCA, COL1A1, LAMB3, RRAD, KRT17, TGFBI, F2RL1, COL6A1, LIF, SERPINE1, KRTAP2-3, NFATC1, GLIPR1, LTB, PKIB, COL6A2, IL11, CGB8, MYADM

Column: 41467_2024_52810_MOESM7_ESM.xlsx-Sheet1-Table_S4_Top_100_significantly_enriched_genes_in_TGFβ1-stimulated_HPAEpiC_compared_to_baseline
Genes (63): MMP10, VIP, HTR1D, PADI2, HS3ST2, CALB2, S1PR5, KANK4, COL7A1, MYCT1, IL11, APCDD1L, ADAM12, R3HDML, CGB8, P4HA3, AMTN, DCSTAMP, CSDC2, TNFRSF11B, RASSF10, LTBP2, RHCG, B4GALNT2, LRRC38, NKX1-2, SYNDIG1, RNASE7, NPTX1, UCN2, SPDEF, PCDH19, ANKRD34B, CSF1R, PODXL, CHRNA9, BDKRB1, FZD10, SLC13A5, EGR2, DRP2, SERPINE2, SPOCK1, CGB5, ID1, NEURL3, FERMT1, NKAIN4, ADAMTS16, COL22A1, MEDAG, ADAM19, YPEL4, CLDN14, GARIN5B, MYH16, BIRC7, NGF, PLXNA4, CDH6, ODAPH, KIAA1755, CSF2

Column: 41467_2024_52810_MOESM7_ESM.xlsx-Sheet1-Unnamed_7
Genes (62): CSF2, BIRC7, HTR1D, CHRNA9, ANKRD34B, CGB5, NKAIN4, RNASE7, CDH6, CSDC2, MYCT1, NEURL3, SERPINE2, ADAM19, HS3ST2, ADAMTS16, KIAA1755, VIP, EGR2, PODXL, GARIN5B, MYH16, CSF1R, IL11, APCDD1L, LTBP2, PLXNA4, FERMT1, ADAM12, YPEL4, R3HDML, FZD10, LRRC38, SLC13A5, NKX1-2, ODAPH, RHCG, DRP2, B4GALNT2, RASSF10, CALB2, AMTN, MEDAG, NGF, SYNDIG1, NPTX1, CGB8, MMP10, UCN2, TNFRSF11B, KANK4, PADI2, S1PR5, SPOCK1, COL7A1, DCSTAMP, P4HA3, PCDH19, SPDEF, CLDN14, COL22A1, BDKRB1
